Source: Rummagene, which extracts columns of genes from supplementary tables. Genes are given as human symbols even where the study used another organism, and not in the table's order.

Genes (7): MGMT PARP1 MLH1 RHPN2 BRCA1 SMAD7 GREM1
Column: ct9-12-e00301.nxml--Gene
Caption: In our population, 10 SNPs (rs1136410, rs1**2**)  SNPs associated with family history of colorectal cancer in the study populationAaPARP1MLH1OSBPL3/CYCSMGMTLINC01500LOC102724001GREM1BRCA1SMAD7RHPN2

Genes (37): CABLES2 XRCC1 OGG1 MUTYH MMP1 TP53 ADH1B VDR PTGS1 CDH1 APC APEX1 ZFP90 SLC22A3 RHPN2 IL1B IGSF5 SMAD7 MLH1 XPC PARP1 SYNJ2 NDP MGMT VEGFA RAD51 BRCA1 MTHFR MYO3A GREM1 HSPA12A XRCC3 IL6 TRABD2B ERCC2 ERICH1 PTGS2
Column: ct9-12-e00301-s001.doc-0-Mapped_gene_s
Caption: SUPPLEMENTARY MATERIAL

Paper: PMC7861964
